Paper: PMC6176799
Source: Rummagene, which extracts columns of genes from supplementary tables. Genes are given as human symbols even where the study used another organism, and not in the table's order.

Column: noy077_suppl_supplementary_tables.xlsx-Supp_Table_8-Unnamed_1
Caption: This meta-analysis was completed based on 2 GWAS datasets (**Supplementary Table S1**)  Click here for additional data file
Genes (41): ANO9, AP2A2, B4GALNT4, BET1L, CD151, CDHR5, CEND1, CHID1, CRACR2B, DEAF1, DRD4, EPS8L2, GATD1, HRAS, IFITM1, IFITM2, IFITM3, IFITM5, IRF7, LMNTD2, LRRC56, MUC2, MUC5B, NLRP6, PGGHG, PHRF1, PIDD1, PKP3, PNPLA2, POLR2L, PSMD13, PTDSS2, RIC8A, RNH1, RPLP2, SCGB1C1, SIGIRR, SIRT3, TALDO1, TMEM80, TSPAN4
